Paper: PMC11892006
Source: Rummagene, which extracts columns of genes from supplementary tables. Genes are given as human symbols even where the study used another organism, and not in the table's order.

Column: RA-015-D5RA00674K.nxml-Table_1-Entry
Genes (8): C5, C12orf57, C9, C2, C7, C6, C3, C4A
